Paper: PMC9887900
Gene lists read by software from the paper's tables and supplementary files (Rummagene). Names were converted to human gene symbols, whatever the organism studied; row order is not kept.

Column: 12906_2023_Article_3843.nxml--Gene_Symbol
Caption: As shown in Fig. **2**  DGP-ONFH common targetsVEGFAIL6TNFPPARGIL10TP53MMP9NOS3HIF1ASERPINE1TGFB1MMP2PTENIGFBP3F2NFE2L2APOBNFATC1CYP3A4
Genes (19): APOB, CYP3A4, F2, HIF1A, IGFBP3, IL10, IL6, MMP2, MMP9, NFATC1, NFE2L2, NOS3, PPARG, PTEN, SERPINE1, TGFB1, TNF, TP53, VEGFA

Column: 12906_2023_3843_MOESM1_ESM.xlsx-Sheet1-geneID
Caption: The common targets were enriched in **1**  Additional file 1
Genes (7): IL6, MMP9, PTEN, TGFB1, TNF, TP53, VEGFA

Column: 12906_2023_3843_MOESM1_ESM.xlsx-Sheet1-Unnamed_6
Caption: The common targets were enriched in **1**  Additional file 1
Genes (8): IL10, IL6, MMP9, PTEN, SERPINE1, TGFB1, TNF, VEGFA

Column: 12906_2023_3843_MOESM1_ESM.xlsx-Sheet1-Unnamed_7
Caption: The common targets were enriched in **1**  Additional file 1
Genes (11): HIF1A, IL10, IL6, MMP2, MMP9, NFATC1, NOS3, SERPINE1, TGFB1, TNF, VEGFA

Column: 12906_2023_3843_MOESM1_ESM.xlsx-Sheet1-Unnamed_8
Caption: The common targets were enriched in **1**  Additional file 1
Genes (7): IGFBP3, IL6, NFATC1, NOS3, PPARG, SERPINE1, TNF

Column: 12906_2023_3843_MOESM1_ESM.xlsx-Sheet1-Unnamed_9
Caption: The common targets were enriched in **1**  Additional file 1
Genes (6): HIF1A, IL6, MMP2, NFATC1, NOS3, TNF
